Paper: PMC7305081 (part 2 of 2)
Source: Rummagene, which extracts columns of genes from supplementary tables. Genes are given as human symbols even where the study used another organism, and not in the table's order.

Column: 10120_2020_1045_MOESM1_ESM.xlsx-Tab5-geneB
Caption: Supplementary material 1 (XLSX 9142 kb)
Genes (1755): PEX7, KIAA1328, TENM4, INTS2, DST, APCDD1, HS6ST3, MORN2, OPRM1, RAD52, CGNL1, P4HA1, BCAP29, PAIP2B, GLDC, PSMC4, CACNA2D3, GPD2, ZNF704, PCGF5, KCNH8, ADCY8, PDE4B, SSBP3, DNAH2, CLIC4, GATAD2B, ZNF567, NPTN, BNC2, SLCO1B1, ARFGAP2, IGSF3, TCAP, TMC1, TUBGCP2, WDR27, ZNF860, TNRC6A, MCTP1, GYPA, MIA2, BCO1, USP33, TLE1, BARX2, DEPTOR, DCLK1, MAP2, GALNT13, NECTIN4, VPS54, USP4, SPATS1, ZNF284, HIRA, PIBF1, CDK6, SLC51A, RAB1A, MON2, LRATD2, MYO1E, MACROD2, RYR1, LAMA5, ZSCAN25, PTPN2, RAMP1, LDLR, NCOA6, TTC28, PLXDC2, RAB18, CTNNA2, AP3B1, RAB3A, ATP13A3, SYBU, PRMT8, CDK13, MDGA2, GYG2, HHLA1, URI1, KRAS, MLLT1, PRKRA, PLEK2, VPS8, ELF3, RUNDC3B, CRY1, XRRA1, MSH2, TREH, UCP3, PTER, APPBP2, ANKIB1, RAP1B, GRK5, ITGB8, SGMS1, CDH12, COL26A1, ZNF805, FAF1, AGAP1, KIF5B, WASF3, PKP2, PHF21A, ZNF708, HGS, CCDC18, PAWR, CALCB, CEP20, RNF8, ME3, MED24, FAM53B, BCAR3, ITGB1, TTC17, BEST3, ANKRD55, FAM133A, DSCAM, DHRS11, MICU1, ACMSD, HLA-DQB1, DSCC1, GLYR1, RPRD2, RYK, ARID2, CCL26, NFE2L3, WIZ, NRARP, SPAG16, MYO6, ZNF804B, TRIOBP, ARHGAP21, EIF3H, STK32C, ATE1, TFCP2L1, SSRP1, SMYD3, GRM1, LAMA2, NFIX, NMU, CARS2, ADNP, GPC1, COPS6, SEMA4D, TRPC1, EYA4, DAPL1, AFF3, ATF2, EMP2, ANKRD30B, TRRAP, RAD51B, MAST2, STRBP, PABPC1, DAP, PNLIPRP3, ZNHIT3, TINAG, EIF3B, MID1, PCDH11X, MRAS, RCL1, NR2F6, KMT2C, KIF18A, ZNF207, CDKN2A, PHF6, CCDC158, CTBP2, AMBRA1, FKRP, SLC37A3, CDC73, FAM107B, ZFPM2, METAP1D, TPPP, RBM47, FOXP1, VOPP1, EPHA3, C3, ADD1, EXOC4, GPR132, ARFRP1, HOOK3, ZNF431, ADCY4, LMLN, MAMDC4, RAP2A, SAMD12, SELENOK, NUP133, NOVA1, COLEC10, BSN, LRBA, LRRC36, PDE4DIP, CLEC16A, PPFIA2, CD2AP, ZNF865, WDR12, TM9SF3, LMBR1, EPS15L1, TMEM63A, STIL, PAX3, AGPAT5, ZCCHC7, NSF, KRTAP1-4, RHOH, TFDP2, TRPC7, GPC5, DLGAP4, PRSS3, MTMR9, RHBDL3, IL17RB, ZP3, PSMA6, SPATA6L, SCO2, ATOH8, GRAMD4, MMS19, PARP15, PLCB4, CUL9, FMNL2, STT3B, JAK2, BCAT1, STARD3, OCM2, RICTOR, ZSWIM3, CTNNA3, GREB1L, PHF20, SMAD4, MYO5A, SNX5, NSD2, TSPAN16, CFAP58, ATP11B, RFX7, TET3, ZBED5, EVC, RAPGEFL1, COBL, NOL4, LY86, PEX1, OXR1, OPN5, MAP2K5, CD4, RBM27, VSTM2A, CYRIB, SLC12A8, PEPD, KIRREL3, FHAD1, USP15, TMEM170B, ANKRD24, KRT40, DHX38, PUS10, SYNE3, PARP8, NCOR2, DSCAML1, WNT3A, EXD2, WNT2, PEMT, RPL5, GRB7, PTPRB, SMARCC1, EIF2B1, HYAL1, MGLL, NEK4, RELL1, NCR2, MMS22L, NPAS3, CCDC93, SHB, ARHGAP10, SLC35F1, ZBTB8A, MAP3K9, OLFM2, RDH10, EVX2, KHDRBS2, GPR173, COL6A5, SI, CYP4X1, CARD11, INPP4B, DMD, SLC26A2, PCLO, NPHP3, ILRUN, CNTN4, AHI1, TPH2, KLHL10, USP39, CALD1, FAT2, CPEB1, GLIS3, CLASP2, ZMYM4, NNT, TBC1D32, SMC1B, GALNT18, ADAM23, NAA50, ZFP64, C8A, CEP41, CWC27, JMJD6, P3H4, BLNK, STPG1, PBX3, ZDHHC13, TRIM4, RAD23B, PPFIA1, BABAM1, CDC42BPB, GALM, MCM6, GATM, ASH1L, SLC38A8, CERK, NUP214, GIT2, TGIF1, PHLPP1, MYLK, LRCH1, MTBP, NCS1, ZRANB2, FRYL, SOX5, CLSTN2, RASSF8, P4HTM, GATD1, ARAP2, RNF4, POLR1A, SAXO6, PRPH2, TRPC4, STARD13, ONECUT2, TMEM151B, SZT2, SARS2, MAPRE2, EGR2, CTNND2, SPNS3, CNN1, YEATS4, ARL5C, PLD1, RGS7, SEMA5A, LPP, GTSE1, ADGRB2, BYSL, ZSCAN12, ULK4, C1QL4, IRF2, CRACD, ATAD2, PPP2R3A, ALKBH1, KMT5C, UBXN6, ASS1, BCAS4, NEIL2, CSMD2, SKIC3, CYP3A5, KCNH3, KRTAP3-2, TARBP1, MIPOL1, CSMD1, GOLM1, DYNC1I1, NIPAL3, DYRK1A, PLPPR1, CDK12, FOSL1, CDH18, B3GLCT, DNAJC11, EGFR, SNX29, RGL3, BMP2, AGBL4, CPD, SVOPL, VGLL4, DYM, MTMR3, TNFRSF19, MAN1A2, KNSTRN, ACSL5, SYPL1, CDC27, MED13L, PDHX, VAV3, PCDH9, PRMT7, TSHZ2, PTPRN2, TBX2, MPP2, LRGUK, MYO5C, DCAKD, PUM2, THRAP3, HEG1, RPH3AL, ST8SIA4, KCNJ9, L3MBTL4, ARFGEF1, PLCG2, ANXA13, CDK2, FER, CHD6, NECTIN3, TBC1D4, LRCH4, NUP50, SUZ12, SLC23A2, NRXN3, PPP1R9A, CCSER1, TOP1, FRS2, SFSWAP, ORC5, CNNM4, IMMP2L, KIF26B, RCSD1, LGALS4, ZAN, ERC1, ERC2, AKAP6, TRMT11, POU2F2, FNBP1L, NOSTRIN, NLK, LRCH3, UTRN, UBE3A, UACA, HECTD1, WDR6, AMDHD1, FAM53A, PLAGL1, DPH5, RFC2, PTCH1, GRM5, DLG2, GUCA1A, TCF7L1, ITPR2, TADA2A, NFATC2, DYNC2LI1, OR4C45, MAX, FLOT2, NRCAM, OPA3, SRRM4, RNF220, ENAH, COL4A2, NIPAL2, NINL, CDC5L, EBF3, OR2L13, PCDH17, ASPM, TDRD1, RINT1, GNA14, R3HDM2, COL1A2, GLB1L2, CORIN, ITFG2, SLCO1A2, PRKCE, GTF2IRD1, ACACB, FAM3D, NELL1, TSPAN8, UBE2W, RASAL2, DHX30, BPIFB4, MYO9B, MCU, POLA2, NR3C2, MAGT1, FUT8, ITPR1, STK39, PPARA, SLC44A4, UBR4, MAPKBP1, RELN, RLIM, SRBD1, LRRN3, TMEM44, SRCIN1, CCBE1, EGLN1, MOV10L1, POU6F2, TRIP4, DPP10, PTBP3, TACC2, P2RY2, RBL1, RFX2, PTPRR, FAM185A, SNRPN, ZNF718, MORN1, LSM12, TXNRD2, PKHD1, ZFAT, SLC12A2, INO80C, KIF16B, FAM81A, LRFN5, RNF169, MECOM, RSRC1, ZNF302, SLC25A21, PHACTR1, KCTD16, PUDP, SBF2, ATIC, TBC1D5, NPAS2, WASL, SFMBT1, CALR3, PLEKHG3, GMDS, RERE, IL10RA, EHMT1, SMYD5, PXK, FBXW2, ZNF653, MET, PARD3B, UQCRC1, ZNF177, CAST, MAML3, NALCN, TBC1D22A, APOLD1, RBKS, LIPN, SCAI, ZFPM1, CCDC102B, PON1, PTPRE, NSUN3, CAMKMT, NOL6, DPCD, AAGAB, WNT9A, RAB21, GSE1, TAOK3, SLC9A2, SLIT3, POR, C6orf58, TEX10, IL19, SENP6, RB1CC1, FKBP6, ARRB1, KLF12, MASP2, DDN, SH3BP1, TRIM37, HELB, RAB8B, CDC42SE2, TNIK, VPS45, CHST11, C2orf78, ADAM12, PUS7, MRTFA, DHX16, SDHA, SERINC5, GALNT17, VPS9D1, MYO1D, EXT1, ZNF534, SHANK2, TPCN2, EPB41L4B, NXN, GNL3, ABCA2, FGD4, MAPK8IP3, PCDH7, SUGCT, STX8, WDFY3, ZC3H7A, SLC22A23, KRT26, MSH5, GLCCI1, ZNF674, TLE3, GIGYF2, ATRX, SREK1, PEAK1, EPS8, FBXO44, SLC36A3, UNKL, CHL1, CNKSR2, SMG6, LEFTY1, PITPNM3, CADPS, DFFB, KCTD18, C4BPA, LYST, SLC25A45, MSH4, ATRNL1, IQSEC1, ABHD14A-ACY1, RBFOX1, URAD, PLGRKT, TBC1D24, TBX15, DEPDC1B, RHEB, A4GNT, AKAP7, NEBL, CHD7, SYT14, MID2, TBC1D9B, SPARC, AFAP1, DLGAP2, HTR2C, MEF2B, NHSL3, ARHGAP24, PSMD3, RAB31, PIK3C2G, CCDC63, BRIP1, RABL6, TMEM184B, TYW1, GRIA1, CNST, MROH2A, CA10, JAKMIP2, RFK, NMT2, TAS2R14, MAGI1, SESN2, RAB20, LMNTD1, GALNT10, PIGL, MTMR7, CEP85L, ZSCAN5A, CACNA2D1, POLR3B, TANC1, FXYD3, SPATA12, MED22, IKBKB, IDO2, NBEA, KCTD3, PCGF6, KCNB2, STAU2, PAX5, ZNF780A, SNX30, LRP12, AOAH, FBRSL1, HDX, PAG1, CSMD3, RAE1, ARID4A, KCNMB4, MBNL3, MAP9, PMEPA1, DLEU7, MTF1, SNW1, TTN, DUSP4, HSPA1L, ASAP2, SORBS2, UPP2, EEFSEC, ZDHHC2, HEATR5B, RIGI, CHIC1, ZNF365, RPS26, GRHL1, UBR3, MRPL45, STK16, TOMM20, SNTG2, FLVCR1, SLC25A13, FBXO31, KCNH1, SERPINI1, COL21A1, GATA4, FAM168A, KHDRBS1, RHOA, QRICH1, KCND2, TCF7L2, NAPEPLD, BBS9, HKDC1, CALCR, AGO2, APTX, USP24, GDAP2, UEVLD, ITCH, DOCK1, ETV4, LMO7, CDH13, PRKD2, LRRK2, IL1RAPL2, OSMR, TP53BP2, KCNU1, GATAD2A, XYLB, DAB1, MESD, DTNBP1, SLC28A3, NFE2L2, RAPGEF5, YES1, GATA6, GLI3, SLC13A1, SMAD7, LHFPL4, EBF1, NUBPL, THSD4, ZC3H12A, DPP6, DMXL1, SLMAP, CFAP91, RBM25, PPA1, MTERF1, NBR1, SIX4, DNAH3, YWHAG, FADS6, RIC1, TIPE1, ASXL2, ADGRL3, MS4A5, G3BP1, DPYS, SCFD2, SYNCRIP, ZNF217, HNF1B, DPT, MSANTD2, POMGNT1, SPATA16, FUT9, ZBTB20, SRGAP1, RRP9, VPS13B, NEGR1, MCC, IFNAR1, TSC1, NRXN1, UCHL3, BMP5, ZNF438, SLFN14, MRPS18A, ACACA, SPG7, MXRA7, SLC35F3, TMEM63B, TRAF4, NREP, MBNL1, QRICH2, WDR7, GAK, MYO9A, PRIM2, METTL4, AOPEP, SEMA3D, MBD5, CCDC66, MSI2, NCOA1, MAP3K8, TCOF1, MICOS10, SLC30A7, PGAP3, TTC39C, MCM3, POLE, MYO19, LUC7L2, GPBP1L1, TBATA, CPT1A, SACK1A, NBPF1, HMGA2, ZNF710, PAMR1, CDC42, KAT6A, PXDNL, DEDD2, MTCL3, TASOR2, TRDN, TBCK, HTR4, APOO, SF3A1, SPOP, SLC30A6, SAP30BP, ZNF223, FANCM, DNM1L, TBC1D14, CTIF, PIK3R3, PLA2G4A, PPIL1, TRIM24, CTSB, RIPOR3, TNXB, TMEM132E, NCAPG2, STAB2, LMBRD2, DENND2B, ZDHHC20, CHD2, ZNF595, PYM1, RBP7, NUSAP1, TMEM267, PNPLA3, RNF216, TIMELESS, PPP3CC, INSIG2, PDK1, TOX3, IL1RAPL1, BLK, PPFIBP2, PIWIL2, PKP4, NSL1, FOXO3, UGT8, SORCS1, CHMP4B, BCAS3, KDM4B, TYRP1, DOCK9, INTS14, VMP1, SLC35E2B, LIMS1, NUP205, RPL35A, BMAL1, UBE3C, FOXJ2, DKK2, ZMAT4, TAGAP, PPIL2, PRKG1, PIAS1, CD58, AHCYL2, LRRK1, VWA5A, PHACTR2, ABCA1, RHBDL2, TOB1, KATNA1, KICS2, TRHDE, ZBTB7C, XRN2, LHX1, HDAC9, SCAPER, AGBL1, SOX6, OXSR1, MPRIP, HOXB3, FAM13A, SPECC1L, TRERF1, PCSK5, RAPGEF1, SPECC1, TASOR, POU1F1, FANCC, RAB3IL1, SPAG9, SAMM50, SHTN1, ANGPT1, ELAPOR2, MAGI2, FHIT, SRPK2, LLPH, PAN3, COG5, SMAD3, BLTP2, GRB2, PFAS, PEBP4, FGF13, RAB2A, PACRG, NEK6, ROCK1, PAPOLG, TSPAN13, AIG1, CLDN18, NFYB, BICD1, PKIG, ENDOV, CASK, SH3RF3, SPART, KIAA0825, SNX31, LIN7A, MKX, SPAST, GALNT7, ASTN2, SMCO2, LANCL2, TRAF3, SLC8A2, TULP4, PLA2G2D, TNNI3K, EPS8L2, KCNN3, APPL1, GALNT2, FAM91A1, OR9A4, NDST3, EXD3, RORA, RNFT2, GAD2, HIP1, NOX3, IL33, DIAPH2, ARHGEF3, WDR33, RHOXF2, SLC26A3, NAALADL2, RIMS1, TMEFF2, HCN4, TTLL1, DENND1B, IKZF4, BPTF, TMC6, PKD1L1, GALNT16, CDYL2, ZNF737, SPI1, DENND5B, MGAT5, RAB3IP, WWOX, ABHD14B, STK4, THRSP, GTF2A2, SNRK, VIPR2, RHBG, AGR3, CAPZB, WNT3, WSB2, NIN, GAS2L3, FLT1, IFT81, RPGRIP1L, ARID4B, MGAT4A, RANBP17, MYH9, DOK4, NME9, DYRK1B, ARFGEF3, S100A10, SCAF8, LRRC1, C19orf44, LRRN2, IQGAP2, FTO, PRKAR2B, WDPCP, MBIP, RPTOR, KLHL13, RNF157, GBF1, CBFA2T2, MEOX2, ATP9B, SGPL1, IRAK3, NAV2, PCM1, GABRA2, WNK2, GCNT7, RAPGEF4, COL18A1, STS, RPA1, FBXL20, DYNLRB1, MAP4, TJP1, HEPACAM2, ARHGAP26, ST7, LRRC8A, CAMTA1, PPARGC1B, SLC2A12, TP73, NUP107, ABCB8, ST3GAL3, LIN28B, GPC6, NSMCE2, HIGD2B, PCYT1A, ZNF521, SESTD1, PDCD6IP, EML6, KTN1, PRR5-ARHGAP8, AXL, CLUL1, VEGFA, PTPN3, TRAPPC9, SHROOM3, ARHGEF11, SETBP1, KCNQ5, CHAF1A, HCFC2, PPP2R5D, THRB, FARS2, UNC79, ERLEC1, PTPRJ, TAF4, SLC9A8, TEP1, GNAS, DECR1, THEM6, EXOC6B, FRMD4A, SSPN, NUP98, ITGB6, NPFFR2, IQGAP1, MTSS1, NOTCH1, CFAP20DC, TBPL1, ACVR1, RGS17, DNAJC2, SYNDIG1, ATP9A, PAK5, UHRF2, PCDH15, KCNAB1, AK3, ARHGEF12, CDC42BPA, LYL1, SPRED2, PDE8A, SETD2, EPHB4, SLC36A1, MYO16, MICAL3, PLPP3, ZNF24, NBAS, MOGAT1, XYLT1, CTNNB1, PRCD, ZNF280B, GABRB2, OSBPL10, SLC43A2, KIAA0232, SH2D4B, SUPT3H, METTL25, SAE1, JPH2, LRRC17, MAPK12, CRISPLD2, LRP1B, PKD2L1, CTTNBP2, SMCHD1, NRP2, TUBB1, PPP1R1B, FBXW4, LDLRAD4, SGCZ, AKAP13, SEMA3A, CROT, RAB11FIP1, KMT5B, CKAP5, URB1, SEC31B, JDP2, MARCHF4, SEPTIN14, GLMN, FAM149B1, MGAT4C, WDR75, SLC16A1, ACO1, KIF27, NFIA, XKR9, PPP1R9B, SORBS1, ATP5PO, KIF5A, GRIK2, BASP1, KRABD4, UNC13B, FBXL13, DMBT1, PRKN, PSD3, RETREG3, UGT2B4, RRBP1, DNAI7, SMARCA4, TGFA, IL23R, DNAH6, PDE11A, TANGO6, SLC24A3, FDFT1, EPHB2, PHKG2, ADAMTS3, MROH1, PARD3, ABCA5, USPL1, SASH1, DNAL1, AFF2, ZBTB16, CNTNAP2, SIRAL2, PEX26, UST, LMF1, CDKAL1, SLC24A2, COL12A1, PGPEP1L, TP53, AKT3, HSPG2, PLA2R1, NEDD9, CACNA1B, STK24, TENM2, SLC25A32, EZH2, ATXN10, TCL1A, TRPM3, ZBTB46, NPLOC4, MANBA, MARCHF7, NTRK2, TRAK2, CMTM8, GRIP1, TBCE, AZIN1, GON4L, FAM219A, JUP, AFF4, CHST8, APP, TNR, KAT6B, KRT27, UBP1, RP1L1, JARID2, EPN1, INSR, LMX1A, NF1, TMEM9B, ENOX1, ASIC2, RTN3, TOX2, AKAP9, SLC16A5, PRR16, BBX, ENPP5, DOK5, STARD10, PLLP, SEC11A, ZBTB10, PAPPA2, PTPRM, NLGN4X, TRAPPC10, NEK1, CEP290, ADK, ZNRF3, ARHGEF10L, SDK1, DAAM2, FAM193A, FANCA, OCA2, FAM135B, WDR11, ASZ1, FBXO41, SIK2, ERBB2, KDM2A, STK3, COQ9, SCN8A, CD46, RBMS1, EIF4EBP2, C1orf185, CNTN1, ZFYVE26, CBX3, LONRF3, KDM4D, SLC4A4, ADSS2, MGST1, SKAP1, SFMBT2, LSM14A, RAPGEF6, MRPL3, ATF7, HCN1, LY96, ATXN7L1, GPATCH8, FGGY, ZMIZ1, MRM1, PLCL1, SLC44A5, TTC21A, LYZ, FGFR2, TBXAS1, ZDHHC8, APC, MTUS2, REEP6, TUSC3, ARHGAP28, WDR64, LYN, PDCD1LG2, TAFA4, ACSS3, TAF8, SCN10A, KAT2B, PTK2, ZNF385D, BLTP3B, KLK5, NCKAP5, BAIAP2L1, ZNF675, ADCY1, OR8U8, CASP9, CNBD2, SPIDR, CCDC138, EYS, DACH1, STIM2, LRRC28, B4GALT1, RAB2B, YTHDF2, TTC13, MLH3, RPS6KA5, RALGAPA1, BICRA, ACLY, SLC24A4, UMODL1, SNAPC3, FCHSD2, NTRK1, ALCAM, MYH6, RHEX, CABLES1, TRIM2, APPL2, ATP5PD, OCLN, CHN1, KRTAP4-1, HMGB1, PDE4A, PPP1R16B, CTNNBL1, TTC7B, MRPS22, SGIP1, DLGAP1, RIPOR1, HHAT, GPM6A, SEC16B, VCL, ALDH2, PDE4D, DTL, MBTD1, ANKH, CAMK2G, ARIH2, COL28A1, PCCA, LIN9, CNOT2, PXT1, LRIT3, CCR7, SIL1, LRP5, FOCAD, PPHLN1, DIS3, ZNF148, DYRK2, STXBP6, PARVB, NSRP1, KCTD1, SH2D6, PRPF18, ESYT2, IKZF3, NCOA3, KAT2A, LRMDA, ACOXL, RPH3A, FBXO42, FBXO5, BTBD17, PEX14, SSU72, SLC9A3, EFCAB5, MED27, TMEM117, SLC1A2, ARMC2, HSD17B13, AP3D1, IRAG2, ANKRD28, CDH8, RPS19, TUBD1, KANSL1, POLN, TOPAZ1, IFT52, NRG3, PTPRD, AATF, SHROOM2, SNX25, WDR70, KIF3C, TMTC2, FHOD3, SLC20A2, GGNBP2, MED12L, F9, ABTB2, TRAF2, ABLIM3, SLC39A11, DCC, KCNK10, SCOC, ETV6, ROBO2, BRWD1, NR6A1, MATCAP2, ITIH5, ITGB4, KCNQ1, PTEN, RPS7, VWA8, KIAA1217, MRPL42, MUSK, KLHL21, ASPH, STAG1, RIMS2, KDM4C, ARMC9, CLVS1, KCND3, GRAMD1C, PODXL, ECT2L, NDUFS4, TAPT1, IL17RD, CPM, NTRK3, FABP3, ANKRD44, ATP13A4, DNAH12, SMURF1, CASP8, SPOCK3, XRCC5, CNTN5, EMILIN2, SIN3A, ABHD18, TIMP3, CADPS2, EDARADD, AASDH, GCNA, NHLRC2, KRTAP9-9, RNF214, PRKDC, USP48, CHN2, CEP128, PRKAR1B, LEO1, SPINK14, KIF3B, PRPF3, LINGO2, SETD5, BCAS1, KIF6, ZC3H13, NLGN1, LHFPL3, LTBP3, CAMK1D, AUTS2, ETFA, STXBP5L, HMBOX1, CDK14, RPS6KB2, AGO3, PRR5L, SLCO1B3, ATG13, GGACT, TAFA2, ARHGAP8, QTMAN, LRRC10, MEX3C, LRRTM4, CREG2, ASB14, RALGAPA2, ITGA9, NLRP11, MCCC2, PTPRG, ELAC1, PREX2, GLRA1, TAF3, GTPBP4, PBRM1, AP3S2, SERGEF, KIF1C, ASXL3, NUFIP1, UQCC1, ALG9, WIPF2, COL14A1, PAK3, RALYL, PRPF40B, IQCJ-SCHIP1, PTPRS, LAMA3, SPRYD4, SIDT1, RHOF, MCCC1, NLRP2, RALGAPB

Column: 10120_2020_1045_MOESM1_ESM.xlsx-Tab6-Gene
Caption: Supplementary material 1 (XLSX 9142 kb)
Genes (548): PRKCG, IPO11, COL11A1, FAT1, CAPN1, KCNJ12, CCKBR, FOXP1, DDC, BUB1B, CASR, SMO, PTH2R, CROT, SCN4A, TP53, SLC18A1, RPTOR, HLA-B, GAA, BLM, MGA, IDH2, SV2A, CACNA1D, NPBWR2, KCNQ1, PLCG2, ATR, KCNJ4, CSF2RA, NOTCH1, NOS1, SOX17, GLS, NAT2, P2RX1, RRAS2, AVPR2, ZEB1, MYLK, ATM, SPEN, NKX2-1, ADRA1A, ITGAV, TRPC1, CEL, ADCY9, ADORA1, TYR, PRKAB1, HDAC4, PRKD2, HSP90AA1, MMP3, FOXO1, LEPR, CIC, CASP8, SCNN1D, CDK12, AQP7, PADI2, PKN1, DNMT3B, AXL, COL7A1, CPD, ATP2B1, TERT, C1QA, PTGFR, GRM5, KCNA1, ETV6, GABRA1, BCOR, BCKDHA, SLC22A11, SCN2A, SCN1A, P2RY12, SCN5A, ADRA2B, CCKAR, ROS1, NOTCH3, TP53BP1, BCR, AMHR2, NUCLEOLIN, PIK3CA, CDC7, HCRTR1, ADA, GART, GRIA1, KCNQ2, TUBB1, ACSL3, JAK3, TNFRSF25, GRM7, FLT1, ABCA6, KCNJ3, KRAS, SLC6A7, NCSTN, ATP4A, ZAP70, SMPD4, CCR3, ABCC9, APOB, IL2RG, ITGA4, P2RY8, TLR4, APLP1, THBS1, PLA2G1B, HSF1, CHRNA3, PTPRD, ATP2C1, AEBP1, KLF4, FLT4, PRKCD, GABBR1, MME, GABRD, TUBB3, MDM2, GUCY1A1, SLC23A2, RXFP2, GLRB, KCNB2, NTRK2, ALDH2, DGKA, MED12, ABL2, EPS8, EBF1, GABRA4, EIF4EBP2, CXCR2, CACNA1E, SSTR4, KCNMA1, NGF, AVPR1A, ARID1A, EPHB1, ANK2, GLI1, PDE1C, TLR9, CACNA1I, PIK3R5, SCN9A, ACTL6A, EPHA3, ABAT, IGF1R, TOP2A, CDH1, TP63, CPS1, DPYD, CYSLTR1, E2F3, CD79A, FOLH1, PDE3A, ATRX, TNC, HTR3A, DDR1, MTOR, TEP1, CACNA1C, ACACA, DPP6, ARID5B, CD4, CHRNA4, PTCH1, GABRA6, HMMR, IKZF1, ARSA, PLAUR, AOX1, CLCN4, CMKLR2, SLC2A1, KCNA5, TLR8, RAF1, PANX2, HCN1, TRPM6, ABCC8, SMAD4, BRCA2, COMP, ALOX12B, PIK3C2G, MEN1, ADAM9, KLF5, SLC12A5, STAT5B, NR1H4, HDAC1, KCNN3, SMAD2, ABCC10, CYP24A1, CRAT, GLP2R, ABCA1, PTEN, GRIN2B, SLC44A4, PPP3CB, TNFAIP3, CACNA1H, PLK1, MC3R, RICTOR, JAK1, OXTR, ERRFI1, GLI3, AOC3, CACNA1B, SLC26A2, RXRA, NFKB2, SI, PREX2, GABRG3, ANGPT1, AGTR2, ETV1, KCNK9, PTPRS, DDX10, CD1A, IDE, LATS2, APC, ABCC1, NOTCH4, KDM5C, KMT2C, FGFR2, SLC5A4, TRPM8, GALR2, RYR3, MTNR1A, PPARD, COL1A2, ALAS2, EDNRB, CHD1, PTK2B, PRKDC, NOS3, MSLN, CDH5, TNFRSF9, HTR1E, LHCGR, ITGAL, ERG, CSH1, ALK, FBXW7, BLK, NTSR1, FOXE1, BARD1, PBRM1, CHRNA6, VWF, KDM5B, M6PR, SOAT1, EWSR1, TAP2, C9, CTSC, BNC1, CBL, ITGB1, CALM1, GLG1, PIK3R2, RND3, NF1, B2M, ARHGAP5, TRPM1, SLCO1C1, EEF2, HCN2, HLA-A, ANGPT2, SLC7A11, PGR, GJB7, RASA1, HGF, CPT2, CTCF, PI4KB, MAP2K7, SLC22A6, LRP1B, HTR5A, ITGB7, FLT3, BRAF, ARCN1, GNAS, NGFR, PIK3CG, COL1A1, XPO1, MAP2K3, SLCO3A1, AR, KCNE1, SPTLC3, CBS, SLC6A3, PKN2, GDF2, ROCK1, MMP9, TRPV4, MSH6, CREBBP, MTF1, RYR2, F8, SSTR1, P2RY1, RYR1, POLD1, INPP4B, PALB2, ITPR1, ACACB, SCN10A, ARAF, ABR, CTNNB1, FGFR1, OPRK1, MAP2K1, KCNT2, SOX9, ZNRF3, CD38, COL6A3, PPP3CA, MRE11, AMPD3, HSPG2, CD52, FOXL1, PAK5, EPHA2, TRPM2, SLC25A6, POLE, HERC2, SLC12A3, FN1, ACTN2, PROKR1, AXIN2, RHOA, IRS1, CHRM1, AKT2, KCNQ3, EPHA5, CA2, NPR3, CTSD, DSG3, GRM3, XRCC1, CXCR1, KCNH2, ADCY3, CSF3R, HTR7, ABCB4, CACNA1A, EPHA7, PIK3R3, FGA, CTNNA1, TGFBR2, PIK3R1, PML, MUC16, TOP2B, ARID1B, ERF, ERBB4, FDPS, EPHX1, PIK3CB, SCN7A, IDO1, CRHR1, SRD5A1, STK33, F9, ADCY5, PPP1R15A, TPO, ATP1A4, F5, DPP7, C3, TGFB2, DNMT3A, PYGB, GRM6, CRTC1, ABCB1, AXIN1, GRIK1, KDM5A, PIK3C2A, ITGB2, KCND3, ABCA3, ERBB3, TNFSF13, MAGEA3, TGM2, TLR5, MYLK2, NALCN, NPC1L1, EPHB4, KCNQ5, PTGIS, SMARCB1, TRPA1, HTT, GABRG1, PARP1, KRT6A, SERPINA1, AURKA, UGT1A1, ERBB2, CYP11B1, SF3B2, NT5C2, OSGIN2, STS, ALDH3A1, APEX1, PTPN4, CA6, GPR37L1, ADH1A, BCHE, OXER1, LTA, CARD11, MYCN, RFC1, PTPRT, FSHR, GRM1, HDAC7, NCOR1, GRM2, GUCY2C, RSF1, CYP26A1, FAAH, NEK8, CDH2, BRPF1, GSN, IL7R, GRK2, ATP2B3, HTR1A, RAD50, GABRB1, PSMC4, NRAS, PPM1D, FASN, FAH, EPHB2, FMNL1, BLMH, PDE2A, FPR3, CASP2, CHRNA7, CDKN2A, AMPH, PTPN11, CASP7, PPP6C, SMARCA4, GATA3, CHRNA2, GRIN3B, PSMC3IP, PKN3, EP300, PTGDR, ADCY1, HCRTR2, PRKCA, P2RY2, RNF43, ALCAM, PTPRB, DMD, CYP1B1, MAP3K1, CNR1, GABRP, DAPK1, SLC38A1

Column: 10120_2020_1045_MOESM1_ESM.xlsx-Tab7-Gene_A
Caption: Supplementary material 1 (XLSX 9142 kb)
Genes (67): ACP3, KIT, IDH2, HDAC1, RXRG, ESR1, HDAC2, HDAC5, NTRK1, EGFR, CTLA4, FGFR2, ESR2, EPHA2, PIK3CA, ERBB2, SRC, PDCD1, PSMB8, PSMB1, FGFR4, FGFR1, FLT1, HDAC9, PSMB9, MET, CD27, F8, SLAMF7, PSMB2, SSTR2, PIK3CD, AK1, FYN, HDAC7, JAK2, MTOR, PARP1, CSF1, CDK4, DDR2, CYP17A1, RARA, SST, LCK, CSF1R, CD274, FLT3, F7, ARAF, TNF, FLT4, FRK, ROS1, PARP2, BRAF, RXRB, HDAC8, CD22, IL6, KDR, PRKCA, CDK6, ABL1, DDR1, ABL2, B4GALNT1

Column: 10120_2020_1045_MOESM1_ESM.xlsx-Tab7-Gene_B
Caption: Supplementary material 1 (XLSX 9142 kb)
Genes (68): VEGFA, FLT1, PIK3CD, PSMB10, PRKCA, SSTR2, KDR, LCK, TNF, RARA, ESR2, ROS1, IL6, FRK, NTRK1, F8, MAP2K1, RXRG, PSMB8, RARG, FGFR1, FYN, SRC, PGF, TNFSF11, FLT4, HDAC7, PSMB1, TNFRSF8, IDH2, AK1, HDAC5, CTLA4, PDGFRA, IL2RA, SLAMF7, HDAC2, ERBB2, FGFR2, FLT3, HDAC9, HDAC8, CD27, SST, PIK3CA, EPHA2, MTOR, DDR2, MET, PSMB5, ESR1, PDGFRB, PSMB9, CDK4, F7, CDK6, PARP2, SSTR5, JAK2, PARP1, RXRB, SMO, FGFR4, KIT, EGFR, PSMB2, RXRA, DDR1

Column: 10120_2020_1045_MOESM1_ESM.xlsx-Tab11-Genes
Caption: Supplementary material 1 (XLSX 9142 kb)
Genes (220): TSC1, FGF3, MPL, SMAD4, BCL2L11, ERBB3, RSPO2, GNAS, DEFA1, PIK3CB, NF2, TIMP1, EREG, POLE, TOP1, IDH1, DDR2, TBK1, PBK, POLD1, KDR, DKK1, BRCA1, FGF2, BRAF, MMP2, CRKL, TMPRSS2, CCNE1, CDKN1A, RAD23B, CDKN2A, AKT2, RICTOR, CD274, PDGFRA, DNMT3A, MAGEH1, SF3B1, HMOX1, MTHFR, MAPK3, CCND2, ERBB4, MAPK1, CBLC, STAG2, RIT1, PML, BRD2, CHEK1, HSPH1, PIK3R1, IDH2, PDGFRB, RRM2, HLA-DRA, RAD50, ERCC2, CDK12, CTLA4, ABCC10, RNF43, CIP2A, NT5E, NOTCH1, DNMT1, RB1, CSF1R, MAP2K1, NRG1, POU5F1, NPM1, EPHB4, RRM1, MRE11, FGFR1, EGFR, CCND1, PMS2, JUN, XRCC1, NT5C2, HSPB1, ABCC3, NQO1, TUBB3, FLCN, SGK1, RAF1, SMARCB1, SLFN11, MSH6, PDCD4, SOX10, MCL1, DDX43, AGR2, MSH2, MET, CXCR4, RSF1, AKT3, MDM2, WT1, CTNNB1, ALDH1A2, ERBB2, SMO, TSC2, GNAQ, TOP2A, GSTP1, AKT1, PROM1, PTEN, MYD88, BRD3, MTOR, SMARCA4, BAP1, STMN1, AREG, ABL1, BRD4, BTK, ARAF, HLA-C, BARD1, HGF, SIRT1, IGF1R, MMP9, PTPRB, PIK3CA, EZH2, CDKN1B, LRP1B, FGFR2, TLK2, PALB2, NRAS, DUSP6, STK11, BIRC5, FOS, TP53, MAP2K2, KMT2A, APC, EGF, STAG3, MYC, RET, ASNS, HAVCR2, ALCAM, CASP8, ROS1, PTP4A3, RUNX1, JAK1, GATA2, BRCA2, FGFR3, MGMT, MTAP, IGF2, CCND3, RASA1, MERTK, KIT, GAS6, ALK, ERRFI1, MYCL, NTRK1, JAK2, HSPA5, SYK, EWSR1, FBXW7, CDKN2B, B2M, RHEB, PTCH1, ERG, ATR, CDK4, ESR1, CALR, MYCN, NTRK3, PTGS2, CDK6, ABCB1, FOXP3, VHL, TYMS, CFLAR, CRBN, NTRK2, AR, HRAS, MITF, FLT3, PTPRD, BIRC7, TFF3, NF1, KRAS, CD44, AURKA, RAC1, ZEB1, VEGFA, ATM, FANCC, ZNRF3, GNA11

Column: 10120_2020_1045_MOESM1_ESM.xlsx-Tab12-Genes
Caption: Supplementary material 1 (XLSX 9142 kb)
Genes (313): PRKACA, PREX2, CARD11, AXIN1, PIK3R1, BRCA2, PPP2R1A, SSX4, B2M, IKBKE, BMPR1A, MET, PIK3CB, SHQ1, BRIP1, KDM5C, CCND1, AURKB, ATRX, PRDM1, STAT3, MYC, CDK12, BTK, PARP1, NFE2L2, CTNNB1, DDR2, CTCF, ATR, CDKN1A, DOT1L, MEN1, PPM1D, FOXA1, PTEN, ACVR1, HLA-B, ERCC2, HRAS, DUX4, DNMT3B, ERRFI1, STK11, POLE, RB1, RAD54L, BCOR, GATA3, RUNX1, MSH6, RAD21, BAP1, SMAD3, STAT5B, MAP2K2, AKT3, GRIN2A, AXIN2, SMO, NSD1, MYD88, ARAF, IGF1R, JAK3, NRAS, PTPN11, FLT3, CHEK2, PMS1, CCNE1, SOS1, NCOR1, KMT2A, FOXL2, CYSLTR2, SETD2, SDHA, IDH2, ERF, JAK2, PIK3CA, EPHA3, KRAS, EGFR, TOP1, REL, ERBB4, RHEB, TGFBR1, TSC2, NUP93, FUBP1, PIK3CD, KMT2C, NF1, PML, NOTCH2, KLF4, CSF1R, ARID2, RAC1, TNFAIP3, SMARCA4, EPHB1, SDHC, MLH1, IDH1, KMT2D, TCF3, MSH2, ALK, RNF43, CBL, ASXL2, CASP8, XRCC2, DNMT3A, TET2, TERT, CDK8, CDC73, CIC, NFKBIA, H3C2, ERCC3, FAT1, ROS1, MGA, AGO2, FGFR2, PAK5, CEBPA, HOXB13, MAP3K1, BCL10, JAK1, DNMT1, FOXP1, DICER1, CRLF2, FGFR3, CSF3R, ARID1B, KDM6A, BIRC3, BCL2L11, MSH3, MAX, PIK3R3, AMER1, EWSR1, ERCC4, FOXO1, APC, YAP1, MAP2K4, KDM5A, NTRK2, ELF3, CDK6, IRS2, NPM1, INPP4B, TP53BP1, RAD50, CDKN2A, PAX8, U2AF1, RYBP, TGFBR2, AXL, EZH2, TMPRSS2, BRCA1, RBM10, KLF5, AKT1, FGFR4, NTRK3, BLM, PAX5, ARID1A, RHOA, PMS2, ERBB3, PPP6C, NTRK1, MPL, BRAF, NF2, ASXL1, MEF2B, PDGFRA, VHL, WT1, CTLA4, MTOR, AURKA, RAF1, TP53, PLCG2, ERBB2, DNAJB1, EP300, MITF, SMARCB1, BCL2L1, CDKN2B, FANCC, RICTOR, RAB35, PDGFRB, RET, IKZF1, SF3B1, VEGFA, RAD51C, CCND3, GLI1, MYCN, CCNQ, CALR, MDM4, CARM1, PAK1, PTPRT, SSX1, FLI1, CDKN2C, EPAS1, NKX2-1, FGFR1, KDR, NSD2, SPEN, LATS2, MAPK1, SRC, MDM2, AR, PIM1, RAD51D, DDX41, DIS3, SSX2, SPOP, GATA1, TSC1, PTCH1, DDIT3, FOS, JUN, CREBBP, MED12, NOTCH1, ABL1, LATS1, PALB2, FBXW7, AKT2, ERG, KNSTRN, WWTR1, FGF19, PBRM1, TSHR, ETV6, BARD1, ETV1, PIK3C2G, TET1, HNF1A, ARID5B, PIK3R2, SMAD4, EED, GNAS, H1-2, GNAQ, STAG2, SRSF2, IL7R, ATM, KIT, GATA2, SHOC2, MAP2K1, RRAS2, CDK4, SMAD2, CCND2, HLA-A, XPO1, BCL6, SOX9, SDHB, MYOD1, FANCA, CDH1, TP63, CDKN1B, GNA11, SOX17, RIT1, ESR1, EIF1AX, PTPRD, TCF7L2, BCL2, BRD4, KEAP1, RASA1
